Source: Rummagene, which extracts columns of genes from supplementary tables. Genes are given as human symbols even where the study used another organism, and not in the table's order.

Genes (52): AGO1, AGO2, AGO3, AKT3, APOBEC3G, CEP135, COL4A5, COL6A2, CRBN, CSDE1, DHX30, DHX9, DICER1, FMR1, FN1, GEMIN4, HSPA9, KLF16, KLF7, KRAS, LEFTY1, LIMD1, LRRC4, LTBP2, LTBR, MAPKAPK2, MEX3B, MTDH, MYCBP, OXA1L, OXTR, PDCD6IP, PHIP, PRKRA, PTK2, RAD51, RUVBL1, SFSWAP, SOX7, STAB1, SYT11, TAB1, TBKBP1, TIE1, TMEM33, TNRC6A, TNRC6B, TNRC6C, TRIM24, UBR5, WNT7B, ZMAT3
Column: Table2.XLSX-Sheet1-Gene_Symbol
Caption: Click here for additional data file

Genes (36): ACSS2, ASF1A, AVPR1A, B4GALT3, CAP2, CFAP68, CHID1, CLASRP, CLMP, D2HGDH, DCAF15, DDX39A, DUSP12, FRAT2, GALNS, GATA4, HAUS8, JTB, KCNJ14, N4BP2L1, PAQR5, PLXNA1, PRELID3A, RNPEP, SHB, SIAE, ST6GALNAC4, STAC3, TEDC1, TSPYL4, TUBB4B, UBE2S, UGGT2, VWA5B2, YJEFN3, ZUP1
Column: fmolb-10-1258902.nxml--Feature
Caption: achieved a statistically significant HR after adjustment: cg25836301 (MEG3). The results are presented in **Table 7**  Univariate and multivariate cox regression results for survival analysis. The features below are included in the multi-omics signature and were also available in the validation dataset (GSE49280)HR (95% CI)HAUS8hsa-mir-1258SHBUBE2SDDX39APLXNA1hsa-mir-376chsa-mir-504TSPYL4hsa-mir-615N4BP2L1DCAF15cg25836301hsa-mir-874SNORD113-3hsa-mir-381B4GALT3DUSP12MEG9GATA4hsa-mir-5690KANSL1-AS1hsa-mir-487bCLMPTUBB4BSNORD114-3ZUP1C11orf1FRAT2MIR770hsa-mir-466MEG3hsa-mir-181dVWA5B2cg16488098hsa-mir-511SIAEYJEFN3ST6GALNAC4GALNScg25063710hsa-mir-216aJTBPAQR5ASF1ACLASRPhsa-mir-217hsa-mir-4521KCNJ14STAC3CAP2RNPEPhsa-mir-3912UGGT2hsa-mir-1179hsa-mir-4326CHID1AVPR1Ahsa-mir-190bACSS2TEDC1D2HGDHPRELID3A

Genes (118): ACSS2, AGO1, AGO2, AGO3, AKT3, ALDH1A3, ALDH3B2, APOBEC3G, ASF1A, AVPR1A, B4GALT3, BHMT, BRWD3, CAP2, CEP135, CHID1, CHIT1, CLASRP, CLEC18C, CLMP, COL4A5, COL6A2, CRBN, CSDE1, D2HGDH, DCAF15, DDX39A, DHX30, DHX9, DICER1, DMGDH, DTX1, DUSP12, EN1, ERICH3, FMR1, FN1, FRAT2, GALNS, GATA4, GDF2, GEMIN4, GJB4, HAUS8, HSPA9, ICAM5, JTB, KCNC3, KCNJ14, KLF16, KLF7, KRAS, LEFTY1, LIMD1, LRRC4, LTBP2, LTBR, MAPKAPK2, MEX3B, MID1IP1, MTDH, MYCBP, N4BP2L1, NDN, OXA1L, OXTR, PAQR5, PDCD6IP, PHIP, PLXNA1, PODXL, PPFIA4, PRELID3A, PRKAG2, PRKRA, PTK2, RAD51, REEP4, RNPEP, RUVBL1, SFSWAP, SH3PXD2B, SHB, SIAE, SLC35F3, SMIM12, SOX7, SOX9, SPON2, ST6GALNAC4, STAB1, STAC3, SYT11, SYT6, TAB1, TBKBP1, TBX2, TBX4, TEDC1, TIE1, TMEM33, TNRC6A, TNRC6B, TNRC6C, TRIM24, TSPYL4, TUB, TUBB4B, UBE2S, UBR5, UGGT2, VWA5B2, WNT7B, YJEFN3, YPEL4, ZIC5, ZMAT3, ZUP1
Column: Table3.xlsx-CDDI_bmk_genes-genesymbol
Caption: Click here for additional data file

Genes (5): AKT3, DICER1, GEMIN4, KRAS, RUVBL1
Column: Table3.xlsx-CDDI_targets-Component
Caption: Click here for additional data file

Genes (9): COL4A5, COL6A2, DHX9, DICER1, FN1, KRAS, LIMD1, RNPEP, UGGT2
Column: Table3.xlsx-CDDI_targets-Type
Caption: Click here for additional data file

Paper: PMC10658191
